Paper: PMC10653719
Source: Rummagene, which extracts columns of genes from supplementary tables. Genes are given as human symbols even where the study used another organism, and not in the table's order.

Column: 21550417-14-02-5476.nxml--Gene
Caption: Exclusion and Inclusion CriteriaCOMTCYP1A2CYP2B6CYP2C ClusterCYP2C9CYP2C19CYP2D6 †CYP3A4CYP3A5CYP4F2DPYDDRD2F2F5GRIK4HLA-AHLA-BHTR2AHTR2CIFNL4*NUDT15OPRM1SLC6A4SLCO1B1TPMTUGT1A1VKORC1
Genes (13): CYP1A2, COMT, SLC6A4, GRIK4, IFNL4, OPRM1, HTR2C, CYP2B6, HTR2A, CYP3A4, CYP4F2, CYP3A5, DRD2
